Paper: PMC9795701
Gene lists read by software from the paper's tables and supplementary files (Rummagene). Names were converted to human gene symbols, whatever the organism studied; row order is not kept.

Column: 40168_2022_1435_MOESM7_ESM.xlsx-Supplementary_Table_5-Unnamed_0
Genes (15): CPB1, LCN2, ENPP7, MEP1A, CTRB2, CTRC, MEP1B, CUZD1, LGALS3BP, CPA1, CELA2A, CELA3B, CELA3A, IGLL5, LTF

Column: 40168_2022_1435_MOESM6_ESM.xlsx-Supplementary_Table_4-Unnamed_0
Genes (11): MYH2, PIGR, MYH1, CELA3B, CTRC, CELA3A, CUZD1, MYH4, MEP1A, CPB1, CPA1
